Paper: PMC9931581
Gene lists read by software from the paper's tables and supplementary files (Rummagene). Names were converted to human gene symbols, whatever the organism studied; row order is not kept.

Column: 41587_2022_1455_MOESM3_ESM.xlsx-Human448-Genes
Caption: 647 dye, followed by a thiol linker (/iThioMC6-D/) and then the 20-nucleotide-long detection sequence (**Supplementary Table**)  Sequences for all probes used in the EEL manuscript
Genes (402): ABI3BP, ABTB3, ACTA2, ADAMTS12, ADAMTS20, ADAMTS3, ADAMTS9, ADAMTSL1, ADAMTSL3, ADARB2, ADCY2, ADCYAP1, AGBL1, AMIGO2, ANGPT1, ANKRD30A, ANO3, ANOS1, AQP4, ARHGAP24, ARHGAP6, ARHGEF28, BDNF, BHLHE22, BMPR1B, BNC2, CA10, CA8, CADPS2, CALB1, CALB2, CALCR, CALCRL, CARTPT, CAV1, CCDC85A, CCK, CCN2, CCSER1, CD36, CD74, CDH20, CDH6, CDH9, CDHR3, CDK6, CHAT, CHGA, CHODL, CHRM2, CHRNA7, CNR1, CNTN5, COBLL1, COL11A1, COL12A1, COL15A1, COL19A1, COL1A1, COL21A1, COL22A1, COL25A1, COL4A1, COL5A2, COXFA4L2, CPA6, CPNE4, CPNE8, CREB5, CRH, CRHBP, CRYM, CSGALNACT1, CSPG4, CTNNA2, CUX2, CXCL14, DACH2, DCC, DCN, DEPTOR, DIRAS3, DLC1, DLK1, DNAH7, DNM3, DOCK8, DPP10, EBF1, EBF2, EBF3, EGFLAM, ENC1, EPB41L4A, EPHA3, EPS8, ERG, EYA2, EYA4, EYS, FABP7, FBN2, FBXL7, FCHSD2, FERMT1, FEV, FEZF2, FGF13, FIGN, FLT1, FNDC3B, FOXJ1, FOXP2, FRAS1, FRMD4B, GABRA1, GABRG1, GABRG3, GAD1, GAD2, GALNT13, GALR1, GATA3, GCH1, GCHFR, GFAP, GFRA1, GHR, GJA1, GLI3, GLIS3, GLRA3, GNG12, GPC3, GPC5, GPC6, GPNMB, GPR149, GRIA1, GRID2, GRIK1, GRM3, HBB, HCRTR2, HES5, HEXB, HMCN1, HOPX, HS3ST4, HS6ST3, HSPA1A, HTR2C, HTR4, IL1RAPL2, IRX2, ITGA8, ITGB8, ITM2A, ITPR2, KCNC2, KCNH8, KCNN3, KCNS3, KIAA1217, KIRREL3, KIT, KLHL1, LAMA2, LAMP5, LDB2, LDLRAD3, LGALS1, LHFPL3, LHFPL6, LHX6, LMO2, LMO3, LRRTM4, LTBP1, LUZP2, LY6H, LYPD6B, MAN1A1, MBP, MDFIC, MDGA2, MECOM, MEIS1, MFGE8, MID1, MMP3, MOG, MPPED2, MRC1, MROH9, MSX2, MYO16, MYO5B, MYT1, NCKAP5, NDNF, NDST4, NECAB1, NEFH, NEFL, NEFM, NELL1, NEUROD2, NFIB, NMB, NNAT, NOS1, NPNT, NPY, NR4A2, NRGN, NRXN1, NRXN3, NTNG2, NTS, NWD2, NXPH1, NXPH2, OLIG1, OLIG2, ONECUT1, ONECUT2, OPCML, OPRM1, OTP, PAX2, PAX3, PAX6, PAX8, PCDH15, PCED1B, PCP4, PCSK1, PCSK5, PDE1A, PDE1C, PDE3A, PDE3B, PDGFD, PDGFRA, PDZRN3, PDZRN4, PENK, PITPNC1, PLCE1, PLCH1, PLD5, PLP1, PNMT, POSTN, POU6F2, PPP1R1C, PRELID2, PREX2, PRKD1, PRKG1, PRKG2, PRLR, PTH2R, PTPRK, PTPRZ1, PVALB, PWWP3B, RAB3B, RALYL, RARB, RASGRF2, RBFOX1, RELN, RFX4, RGCC, RGS12, RGS16, RGS2, RGS5, RIMS1, RNF220, RORA, RORB, RPH3A, RSPO2, RXFP1, RXFP2, RYR3, S100A10, SAMD3, SATB2, SCN7A, SDK1, SEMA3A, SEMA3D, SEMA3E, SEMA5A, SERPINE2, SGCG, SGCZ, SH3BP4, SHOX2, SHROOM3, SLC17A6, SLC17A7, SLC17A8, SLC18A1, SLC18A2, SLC18A3, SLC1A3, SLC24A3, SLC27A6, SLC32A1, SLC38A1, SLC4A4, SLC5A7, SLC6A2, SLC6A4, SLC6A5, SLC6A9, SLIT1, SLIT2, SLIT3, SLITRK6, SNCA, SNTG1, SNTG2, SORCS1, SORCS3, SOX10, SOX14, SOX5, SOX6, SPARCL1, SPHKAP, SPON1, SPP1, SPX, SST, ST18, ST6GALNAC3, ST6GALNAC5, ST8SIA6, STAC, STK32A, STK32B, STXBP6, SULF1, SV2B, SV2C, SYNPR, SYT1, SYT10, SYT2, SYT6, TAC1, TAC3, TACR3, TAFA1, TBX5, TCF4, TCF7L2, TEK, TENT5A, TH, THEMIS, THSD7B, TLL1, TMEM132C, TMEM132D, TMEM163, TMEM212, TMEM255A, TOX, TPH2, TRHDE, TRPC3, TRPC6, TRPC7, TSHZ2, TTC6, UNC5D, UTRN, VAV3, VCAN, VGF, VIM, VIP, VIPR1, VIPR2, VIT, WIF1, ZEB2, ZFHX3, ZFHX4, ZMAT4, ZNF208, ZNF385B, ZNF385D, ZNF804A, ZNF98
